Paper: PMC10931624
Source: Rummagene, which extracts columns of genes from supplementary tables. Genes are given as human symbols even where the study used another organism, and not in the table's order.

Column: ijms-25-02734.nxml-Table_2-Gene
Genes (20): SIRT3, KLK1, THBS1, BMPR2, KCNA3, BMPR1B, ENG, BMP10, NOTCH2, ATP13A3, TOPBP1, SMAD4, JAG2, ABCA3, JAG1, GDF2, NOTCH3, NOTCH1, TNIP2, PTGIS
